Paper: PMC9075584
Gene lists read by software from the paper's tables and supplementary files (Rummagene). Names were converted to human gene symbols, whatever the organism studied; row order is not kept.

Column: Table_3.xlsx-Sheet1-Unnamed_0
Caption: Click here for additional data file
Genes (59): ATP5F1A, CACNA1S, CARS1, CDC7, CHTF18, CLNS1A, COPS6, CTNND1, CTU2, DCAF7, DCP1A, DCPS, DHX15, DLST, ELP3, ESS2, FOSL1, FOXD4L1, GART, GTF3C5, HAUS5, HBS1L, HEMK2, HNRNPH1, HUS1, MAPK1, MED23, MFN2, MOCS3, NAA35, NDUFS2, NPIPB3, NUP37, PARP8, POLR2D, PSMA6, PSMD4, PTK2, PTPMT1, RAD1, RAD51, RAF1, ROMO1, RPIA, RPL36, RPL8, RPS4X, RPS6, SFSWAP, SPC25, SPDYE6, SUZ12, TBC1D22B, TNFRSF10B, TOMM20, TSLIG3B, UTP18, WDR43, ZNF830
